Source: Rummagene, which extracts columns of genes from supplementary tables. Genes are given as human symbols even where the study used another organism, and not in the table's order.

Genes (672): A1BG, ABCA13, ABCC8, ACOT2, ACOT4, ACSS1, ADA2, ADAM23, ADAM33, ADAMTS1, ADAMTS12, ADAMTSL2, ADAMTSL3, ADCY1, ADCY4, ADCYAP1R1, ADD2, ADGRD1, ADGRE1, ADGRL2, ADRA1D, ADRB2, AEBP1, AGMAT, AJAP1, AK5, AKR1C1, AKR1C2, ALDH1L1, ALPG, ALPP, ALX4, AMIGO1, AMPH, ANGPT1, ANGPTL2, ANKRD1, ANKRD33, ANKRD62, ANPEP, AOX1, AP3B2, APBA2, APOBEC3G, APOL1, APOL3, APOL6, ARHGAP28, ARHGAP30, ARMCX2, ASB2, ASTN1, ATP1B2, ATRNL1, BARX1, BASP1, BCL11A, BDKRB1, BEND4, BEX1, BICC1, BLK, BMP2, BNC1, BNC2, C12orf56, C3orf70, C4BPB, C5orf58, C7orf57, CABYR, CACNA2D1, CACNG6, CACNG8, CALN1, CARD11, CATSPERT, CBR1, CBS, CCDC152, CCL2, CD22, CD248, CD300C, CD3D, CD5, CD6, CD74, CDC50B, CDH13, CDH2, CDH23, CDH4, CDHR1, CDO1, CDYL2, CERS1, CES1, CES4A, CGAS, CHFR, CHRNE, CHST10, CHST8, CIART, CIDEB, CKM, CLDN1, CLEC2L, CLIC6, CNGB1, CNNM1, CNR1, CNRIP1, CNTFR, COL11A1, COL1A2, COL25A1, COL3A1, COL5A1, COL8A2, COLGALT2, COMP, COX7B2, COX8C, CPAMD8, CPEB1, CPQ, CPXM1, CPXM2, CRISPLD1, CRMP1, CROT, CRYBA2, CSF3, CTAG1A, CTAG1B, CTSF, CTSS, CX3CL1, CXCL1, CXCL12, CXCL14, CXCL5, CYP11A1, CYP2E1, DAAM2, DDX43, DDX53, DEMA1, DENND2A, DERL3, DKK3, DLGAP1, DLGAP2, DLGAP3, DLL3, DLX3, DLX6, DMRTB1, DNAH8, DOCK2, DPY19L2, DRC11, DRD4, DSEL, DTX3, DUSP15, DYNC1I1, EBI3, ECEL1, EDN1, EFEMP1, EFHC2, EFNB3, EGF, EHD3, ELAVL2, ELOVL4, EMILIN3, ENPP6, ENTHD1, EPHB1, ERC2, ESYT3, EVC, EVC2, EXOC3L4, FAM110B, FAM153A, FAM174B, FAM178B, FAM184A, FAM228A, FAM3B, FAM43B, FAM9B, FAM9C, FBN2, FBXL7, FIGN, FKBP6, FLG, FLI1, FLT1, FLT4, FNDC1, FNDC5, FOXE1, FOXG1, FREM2, FRMD1, FTHL17, G0S2, GAB3, GABBR2, GABRA5, GABRB3, GABRG3, GAGE12C, GAGE12D, GAGE12E, GAGE12F, GAGE12G, GAGE12H, GAGE12I, GAGE12J, GAGE2A, GAGE2B, GAGE2C, GAGE2D, GAGE2E, GALC, GALNT13, GALNT16, GATA4, GATA5, GBGT1, GDF6, GDPD4, GFRA3, GGT5, GIPC2, GIPC3, GLB1L3, GLI3, GLRB, GNAO1, GNB4, GNG11, GPR27, GPR50, GPX7, GRAP2, GREM1, GSTM3, GUCY1B1, GZMM, HCLS1, HDGFL3, HENMT1, HHIPL1, HMX1, HMX2, HMX3, HOATZ, HORMAD1, HOXC11, HOXC12, HOXD1, HOXD13, HOXD9, HRH2, HRNR, HS3ST3A1, HSPB6, HTRA3, HUNK, HVCN1, HYDIN, ICAM2, IFFO1, IFI16, IFI44, IGFBP4, IGFBP5, IGFBP7, IGFBPL1, IGSF10, IL13RA2, IL1B, IL2RG, IL37, IL6, IRX2, ITGA11, ITGA4, ITGB2, ITGB3, JPH2, JPH3, JPH4, KCNA6, KCNH8, KCNMA1, KCNQ5, KCNS1, KCNV1, KIAA1549L, KISS1, KLHDC7B, KLK2, KLRG2, KRABD1, KRABD3, KRT17, KYNU, LAPTM5, LARGE1, LCK, LCN2, LGR6, LHFPL6, LHX1, LIN28A, LRRC10B, LRRIQ1, LY75, MAEL, MAGEB17, MAGED4, MAGED4B, MAGEH1, MANSC1, MAP10, MAP1LC3A, MAP9, MATK, MDGA2, ME3, MEIS1, MIXL1, MME, MMP16, MMP19, MMP2, MMP24, MMP9, MPDZ, MPV17L, MSC, MT1A, MT1G, MT1M, MUC15, MUC5AC, MX2, MYEF2, MYO16, MYO18B, MYT1L, NAA11, NACAD, NAT2, NBPF4, NBPF6, NECAB1, NEDD9, NEFL, NEXN, NID1, NKX2-4, NKX2-5, NKX6-3, NLRP5, NMNAT2, NNT, NOG, NOS2, NOVA1, NPAP1, NPFFR2, NPL, NPR1, NPTX1, NPTX2, NR2E1, NR5A1, NRIP3, NSG1, NUDT10, NXF2, NXPH3, OLR1, OOEP, OR3A2, PAGE1, PAGE5, PAK3, PASD1, PAX5, PCDHGA6, PCDHGC3, PDE1C, PDGFD, PDLIM4, PDPN, PEG3, PENK, PGR, PHF21B, PHOX2A, PIANP, PID1, PIK3CG, PIWIL4, PKDCC, PKP1, PLA2G4C, PLAAT1, PLAC8, PLBD1, PLPP7, PNLDC1, PNMA5, PNMA6A, PNMA8A, POMC, POTEG, POTEH, POTEM, POU4F1, PPP1R16B, PPP1R3C, PRDM13, PRKCB, PRKD1, PRR29, PRSS21, PRSS50, PRTFDC1, PRTG, PSMA8, PSORS1C2, PTGDS, PTGIR, PTH2R, PTPN20, PTPN7, PTPRN, QNG1, QPCT, RAB32, RAB42, RASAL3, RASEF, RASL10B, RASL11B, RASL12, RBM11, RBM46, RBP4, RFLNA, RFPL4B, RIC3, RIMKLB, RIMS4, RNF17, RPL10L, RPL39L, RTP3, RXFP1, S1PR1, S1PR3, SAA1, SAA2, SALL2, SAP25, SBSN, SCAND3, SCN2A, SDC2, SDK1, SEMA5B, SERPINB2, SH3GL2, SHH, SIGLEC15, SIX3, SLC13A3, SLC13A5, SLC14A1, SLC15A3, SLC1A6, SLC2A10, SLC30A2, SLC30A8, SLC35F1, SLC47A1, SLC47A2, SLC52A1, SLC6A11, SLC6A15, SLC6A3, SLC8A3, SLFN11, SLFN13, SLITRK1, SMOC1, SMOC2, SNAP91, SNCB, SNRPN, SNURF, SOHLH1, SORCS2, SOX17, SPAG6, SPART, SPATA31C2, SPESP1, SRGN, SSX2, SSX2B, STAB1, STAC, STAC2, STAT5A, SUSD5, SYCE1, SYT11, SYT14, SYT9, TBX2, TCEAL2, TCEAL3, TCF15, TCF4, TCL1A, TDRD1, TDRD15, TDRD9, TDRP, TENM4, TEX15, TFF2, TFF3, TFPI2, TH, THBS2, THNSL2, THPO, THY1, TIE1, TLE4, TLR2, TLX1, TM4SF1, TM4SF18, TM4SF19, TMEM108, TMEM151B, TMEM52B, TMPRSS11F, TNF, TNFRSF14, TNFRSF1B, TNFRSF4, TNFRSF6B, TNFRSF9, TPPP3, TPTE, TRAM1L1, TRIM50, TRIM58, TRIM60, TRIM61, TRPM1, TSHZ3, TSPYL6, TTC28, TTLL9, TUB, TUBA3C, TUBA3D, TUBA3E, TUSC1, TUSC3, TXNIP, UBXN10, UNC79, VAT1L, VAX1, VCX3A, VCX3B, VEGFC, VSTM1, VSTM4, VWA2, WDR17, WFDC2, WIPF1, WNT7A, WSCD1, WT1, XAF1, XAGE1A, XAGE1B, XDH, XKR6, ZAP70, ZEB2, ZFP28, ZFP3, ZFP57, ZFP82, ZFR2, ZIK1, ZKSCAN7, ZNF10, ZNF140, ZNF141, ZNF20, ZNF223, ZNF229, ZNF256, ZNF260, ZNF285, ZNF287, ZNF300, ZNF331, ZNF334, ZNF347, ZNF396, ZNF404, ZNF420, ZNF43, ZNF432, ZNF461, ZNF470, ZNF471, ZNF486, ZNF528, ZNF529, ZNF549, ZNF560, ZNF568, ZNF569, ZNF570, ZNF582, ZNF583, ZNF606, ZNF667, ZNF677, ZNF682, ZNF705D, ZNF71, ZNF717, ZNF718, ZNF736, ZNF773, ZNF813, ZNF829, ZNF841, ZNF879, ZNF880, ZNF883, ZNF891, ZNF93, ZSCAN18, ZSCAN5B, ZYG11A
Column: 13059_2014_469_MOESM8_ESM.xlsx-DerepressedGenes_DKO1_peak-GeneName

Genes (263): ABCA1, ABTB2, ABTB3, ADAMTS2, AGFG2, AGRN, AHNAK2, AJAP1, ALCAM, AMOTL2, ARHGDIB, ARHGEF28, ASAP2, BIRC2, BIRC3, C3, CACNA2D2, CACNG7, CALB2, CASP4, CAVIN1, CCDC9B, CCN2, CD47, CD59, CD68, CD9, CELF2, CELSR3, CITED4, CKAP2L, CLIP4, COL18A1, COL5A2, COL6A1, COL6A2, COL6A3, COL9A2, COTL1, CREB5, CRIM1, CSF1, CTSA, CTSD, CTSL, DAPK3, DCHS1, DENND5A, DLC1, DNER, DOCK4, DOCK9, DRC9, DUSP6, EHD1, ELAVL2, ENO2, EPHA2, EPHB2, ETS1, ETS2, EXT2, FAM111A, FAM43A, FBLIM1, FBLN1, FERMT3, FEZ1, FGD6, FLI1, FLOT1, FMNL3, FOSL2, FRMD4A, FSTL1, FURIN, FUT8, GABARAPL1, GADD45B, GAGE12C, GBF1, GOLGA8B, GPAT2, GPRC5B, HEG1, HELZ2, HERC5, HES1, HK1, HLA-A, HLA-B, HOMER2, HSPA5, ICAM1, IER5L, IFI6, IFIH1, IFIT2, IFIT3, IFNGR2, IGF2, IGF2R, IL13RA1, IL32, IL6ST, ILK, IRAK2, IRF7, IRS2, ITGA2, JAM3, JUN, KDM5B, KIF3C, KIF7, KIFC3, KIRREL1, KRT18, L1CAM, LAMP2, LIMD2, LMO7, LOXL2, LRCH4, LRIG1, MACF1, MAGEB1, MAP1B, MAPK8IP1, MRC2, MYADM, MYL9, MYO1E, NAV2, NEDD4, NEDD4L, NEFH, NEK7, NES, NETO2, NEU1, NEURL1, NFE2L3, NFKB2, NFKBIA, NFKBIE, NFKBIZ, NGFR, NKX3-1, NLRP1, NOG, NPTXR, NRXN2, NT5C2, NUAK1, NUAK2, OAS3, OBSCN, OLFM1, OPTN, OSMR, PALM2AKAP2, PAQR8, PARD6B, PARP12, PARP14, PAX6, PDE4DIP, PDGFA, PDGFB, PEG10, PLEKHG2, PODXL, PODXL2, POTEG, PRAME, PROB1, PTPRU, PTTG1IP, PTX3, QKI, RASA3, RASIP1, RBM46, RCAN1, RCN3, RELB, RGS5, RIGI, RNF213, ROBO1, RPP25, RPS17, RPS6KA2, RUNX1, SAA1, SASH1, SBNO2, SDC3, SEC22B, SEC61A1, SERINC2, SERPINA5, SERPINB9, SERPINE1, SFRP1, SH3BP4, SH3PXD2A, SLC12A4, SLC22A31, SLCO3A1, SLCO4A1, SRGN, STAT1, STAT3, STOM, STX3, SULF2, SUSD2, SYNM, TACSTD2, TAGLN, TAPBP, TCEAL4, TCIRG1, TENM3, TGM2, THOC2, TIMP2, TIMP3, TINAGL1, TMEM158, TMEM164, TMEM171, TMEM184B, TNFAIP2, TNFAIP3, TNIP1, TPCN1, TPM1, TPM4, TRAF3, TRIO, TUBB2A, TUBB2B, TYMP, UCHL1, UGCG, UGGT1, WDR44, WNT7B, WWTR1, XAGE1B, XXYLT1, ZC3H12A, ZDBF2, ZMIZ1, ZNF217, ZNF266, ZNF268, ZNF595, ZNF850, ZNFX1
Column: 13059_2014_469_MOESM8_ESM.xlsx-Upregulated_Genes-GeneName

Genes (1301): AAGAB, ABCC1, ABCE1, ABCF2, ABI2, ABL1, ABLIM1, ACADM, ACADVL, ACAT2, ACLY, ACO2, ACOT7, ACSL3, ADAM15, ADCY3, ADGRA3, ADGRG6, ADI1, ADISSP, ADM5, ADSL, AFG3L2, AGPS, AHCY, AHR, AHSA1, AIF1L, AIFM1, AK4, AKAP1, AKAP12, AKAP8L, ALDH18A1, ALDH1A3, ALDH1B1, ALDOA, ALYREF, AMD1, AMH, AMZ2, ANAPC1, ANGEL2, ANKRD40, ANLN, ANO1, ANP32B, ANP32E, ANXA1, AP1S3, AP2B1, AP2M1, AP2S1, AP3S1, APEX1, API5, APRT, ARF3, ARF5, ARFIP2, ARHGAP11A, ARHGAP12, ARHGAP26, ARHGAP35, ARHGDIA, ARHGEF10, ARHGEF19, ARL4A, ARL5A, ARMC10, ARMC6, ARPC1A, ARPC1B, ARPC4, ARRB2, ASF1B, ASMTL, ASNSD1, ATAD3A, ATG12, ATIC, ATL3, ATN1, ATP13A3, ATP1A1, ATP2A2, ATP5F1A, ATP5F1C, ATP5F1D, ATP5MC1, ATP5PB, ATP6V1C1, AURKAIP1, AVL9, BAG2, BAG3, BAG6, BANF1, BAZ1B, BCAT2, BCCIP, BCL2L12, BECN1, BEX3, BIRC5, BLTP2, BLTP3A, BMS1, BNIP2, BOD1, BOP1, BPTF, BRD2, BRI3BP, BRIP1, BRIX1, BTBD2, BUB1, BUB1B, BUB3, BZW2, C12orf57, C1QBP, C8orf33, CA2, CACUL1, CACYBP, CAD, CALD1, CALM3, CAMK2D, CAND1, CANX, CAPN1, CAV1, CAV2, CBLC, CBX2, CBX5, CBX6, CCAR1, CCAR2, CCDC124, CCDC137, CCDC47, CCDC57, CCDC6, CCNA2, CCNC, CCNG1, CCNT1, CCT2, CCT5, CCT6A, CCT7, CCT8, CD2AP, CDC37, CDC6, CDCA4, CDCA5, CDCA7, CDCA7L, CDK1, CDK6, CDKN2A, CDR2L, CDT1, CEBPZ, CENPF, CEP20, CERK, CFD, CFL1, CHAMP1, CHCHD10, CHCHD2, CHERP, CHMP2B, CHORDC1, CHTF8, CIAPIN1, CILK1, CKAP2, CKAP5, CKB, CKMT1A, CKS1B, CKS2, CLDN7, CLDND1, CLNS1A, CLOCK, CLPTM1, CLU, CLUH, CMBL, CNBP, CNIH1, CNOT7, CNOT8, CNOT9, COASY, COPS2, COPS3, COPS7A, COPZ1, COQ8A, COQ9, COX11, COX15, COX4I1, COX5A, COX7C, CPNE3, CPNE7, CPS1, CPSF6, CPSF7, CRABP2, CRIP1, CRKL, CRYZ, CS, CSDE1, CTBP1, CTCF, CTNNA1, CTNNAL1, CTNNB1, CTR9, CTSC, CTXN1, CUEDC2, CUL4A, CYB5B, CYBA, CYCS, CYFIP1, CYP51A1, DARS1, DAZAP1, DAZAP2, DBN1, DBNDD1, DBP, DCAF12, DCLRE1A, DCP1A, DCTD, DCTN1, DCTPP1, DDB1, DDB2, DDHD1, DDI2, DDN, DDT, DDX18, DDX42, DDX54, DDX56, DDX6, DEK, DENR, DEPDC1, DGKD, DHCR24, DHCR7, DHFR, DHRS7, DHX37, DHX40, DIAPH1, DIMT1, DIRAS1, DIS3L, DKC1, DLAT, DLD, DLST, DMKN, DMTN, DNAAF5, DNAJC11, DNMT1, DNTTIP2, DPP7, DPY19L1, DPYSL2, DSC2, DSCC1, DSG2, DSP, DTL, DTYMK, DUS1L, DUT, DVL1, DYNLL2, E2F1, E2F4, EBNA1BP2, EBP, ECI1, ECT2, EEF1A1, EEF1A2, EEF1B2, EEF1G, EFR3A, EGR1, EI24, EIF1AX, EIF2AK2, EIF2S1, EIF2S2, EIF3A, EIF3B, EIF3D, EIF3E, EIF3G, EIF3H, EIF3I, EIF3M, EIF4A1, EIF4A2, EIF4A3, EIF4B, EIF4H, EIF5A, EIF5AL1, EIF5B, EIF6, ELAC2, ELAVL1, ELF1, ELFN2, ELK1, ELOA, ELP3, EMC10, EMC8, ENAH, ENC1, ENO1, ENOPH1, ENTR1, ENTREP3, EP400, EPHX1, EPOP, EPRS1, ERBB2, EREG, ERF, ERGIC1, ERI1, ERRFI1, ERVMER34-1, ESD, ESPN, ESRP1, ESRP2, ESRRA, ESYT1, ETF1, ETFA, ETV1, ETV4, ETV5, EVPL, EXO1, EXOSC10, FABP5, FAM120A, FAM162A, FAM171A2, FAM3C, FANCI, FARSA, FARSB, FASN, FASTKD1, FASTKD4, FAU, FBL, FBXL16, FBXL19, FBXO41, FBXO45, FDPS, FDXR, FEM1A, FERMT1, FGFR4, FKBP4, FKBP5, FKBP8, FLOT2, FMC1-LUC7L2, FOSL1, FOXK1, FOXM1, FRMD5, FSCN1, FTSJ3, FUS, FXR1, GAA, GADD45GIP1, GAL, GALNT1, GAMT, GANAB, GATAD2A, GATD3, GCLC, GCN1, GCSH, GDE1, GDI2, GEMIN4, GEMIN5, GGA2, GJC1, GLOD4, GLRX5, GLUD1, GLUL, GMFB, GMPR2, GNA13, GNAI1, GNAS, GNB1, GNG12, GNL2, GNL3, GNPDA1, GNPNAT1, GOLM1, GPBP1L1, GPI, GPRIN1, GPX1, GPX4, GPX8, GRB2, GRPEL1, GRPEL2, GSE1, GSTO2, GTF2F1, GTF2H2C, GTF2H3, GTF3A, GTF3C1, GTF3C2, GTF3C4, GTPBP4, GUF1, GUK1, H1-0, H1-10, H2AX, H2AZ1, H3-5, HACD3, HDAC2, HDLBP, HECTD1, HERC2, HERC3, HEXIM1, HGS, HIGD1A, HMGCR, HMGN1, HMGXB4, HNRNPA0, HNRNPA2B1, HNRNPA3, HNRNPC, HNRNPD, HNRNPF, HNRNPH3, HNRNPM, HNRNPR, HNRNPU, HPRT1, HS6ST2, HSBP1, HSD17B10, HSP90AA1, HSPA4, HSPA4L, HSPA9, HSPB1, HSPBP1, HSPE1, HSPH1, HUWE1, IARS1, IARS2, IBTK, ICMT, ID3, IDH1, IDI1, IFRD2, ILF2, IMMT, IMP4, IMPA1, IMPDH1, IMPDH2, INO80, INO80E, INTS1, INTS13, INTS14, IP6K2, IPO4, IPO5, IPO7, IRAK1, IREB2, ISOC1, ISYNA1, ITPA, ITPRID2, IVNS1ABP, JADE1, JAG2, JMJD8, JMY, JPT1, KARS1, KAT7, KCNH3, KCNQ2, KDM1A, KEAP1, KHDRBS1, KIF11, KIF18A, KIF1C, KIF3B, KIF5B, KITLG, KLF16, KLHDC3, KLHL23, KPNA2, KPNA3, KRT19, KRTCAP3, KXD1, LAD1, LANCL1, LAPTM4B, LARP1, LARS1, LBR, LCOR, LDHA, LDHB, LDLR, LEO1, LETM1, LIG1, LIMK1, LMNB1, LMNB2, LONP1, LPAR3, LPGAT1, LRRC45, LRRC58, LRRC59, LSM14A, LTA4H, LTAP1, LTBP3, LUC7L3, LYAR, LYPLA1, LZTS2, MAD2L1, MAF1, MAFG, MAGEB2, MAGI1, MAK16, MAML1, MAP2K3, MAP4, MAPKAPK3, MAPT, MARCKSL1, MARVELD2, MAT2B, MAZ, MBNL1, MCC, MCL1, MCM10, MCM3, MCM3AP, MCM6, MCM7, MCMBP, MDH1, MDH2, MDK, MED1, MED13, MED4, MEN1, METAP1, METAP2, METTL16, METTL2A, METTL5, MEX3D, MFHAS1, MFN2, MGST1, MID1, MID1IP1, MIDN, MIF, MISP, MMS19, MOSPD1, MPST, MRFAP1, MROH6, MRPL11, MRPL12, MRPL18, MRPL23, MRPL24, MRPL3, MRPL34, MRPL35, MRPL37, MRPL38, MRPL42, MRPL45, MRPL51, MRPS12, MRPS18B, MRPS2, MRPS23, MRPS24, MRPS26, MRPS27, MRPS34, MRPS35, MRPS7, MRTO4, MSH2, MSI2, MSL1, MSMO1, MT1E, MTA1, MTA2, MTAP, MTCH2, MTDH, MTFR1, MTG2, MTHFD1, MTHFD1L, MTHFD2, MTMR4, MTPN, MTREX, MVD, MYBL2, MYL6B, MYO19, MYO6, NAA50, NACA, NACC1, NAF1, NAP1L1, NARS1, NASP, NAT10, NBEAL1, NCAPD3, NCAPG, NCAPH, NCKAP1, NCLN, NCS1, NDUFA10, NDUFAB1, NDUFB9, NDUFS3, NDUFS5, NDUFS8, NEIL2, NELFA, NELFB, NFE2L2, NFIC, NFKBIB, NGDN, NIP7, NIPSNAP1, NIPSNAP2, NME1, NME1-NME2, NME2, NME4, NOB1, NOC2L, NOL11, NOL7, NOLC1, NOP14, NOP16, NOP2, NOP56, NPEPPS, NPLOC4, NPW, NR2F6, NSF, NSMAF, NSUN5, NT5C, NT5C3B, NUCKS1, NUDC, NUDCD1, NUDT15, NUDT19, NUDT4, NUDT5, NUFIP2, NUP133, NUP153, NUP155, NUP160, NUP188, NUP205, NUP210, NUP37, NUP50, NUP58, NUP85, NUP88, NUS1, OAT, OAZ1, OAZ2, ORC1, OSBPL8, OXA1L, OXCT1, PA2G4, PABIR2, PACS1, PACSIN3, PAFAH1B2, PAIP1, PAIP2, PAK2, PAK4, PALM, PAPOLA, PAPSS2, PARK7, PARP4, PATZ1, PBRM1, PBX2, PCBD1, PCGF3, PCNP, PCNX1, PCSK9, PDCD2, PDS5A, PDZD8, PELP1, PERP, PES1, PFKM, PFKP, PGAM1, PGAM5, PHB1, PHC2, PHC3, PHF13, PHF3, PHF5A, PHF6, PHGDH, PHLDA1, PHLDB2, PIDD1, PIK3CB, PIK3R2, PKMYT1, PKP3, PLCB3, PLD6, PLIN3, PLP2, PLPBP, PLPP2, PMPCA, PNPLA6, PNPO, POLD2, POLDIP2, POLE2, POLE3, POLR1B, POLR1E, POLR2B, POLR2E, POLRMT, POM121, POM121C, PPA1, PPA2, PPAT, PPIA, PPID, PPIF, PPM1D, PPP1R14B, PPP1R8, PPP1R9B, PPP2CA, PPP2R1A, PPP2R2A, PPP4R1, PPP4R3A, PPRC1, PRC1, PRDX1, PRDX4, PRDX5, PRDX6, PRELID1, PRKACB, PRKAR1A, PRP4K, PRPF19, PRPF4, PRPF40A, PRR13, PRR14L, PRRC2A, PSD3, PSIP1, PSMA7, PSMB1, PSMB2, PSMB4, PSMC5, PSMD12, PSMD14, PSMD2, PSMD3, PSME3, PSMF1, PSPH, PTCD3, PTGES3, PTK7, PTMA, PTMS, PTOV1, PTP4A1, PTPMT1, PTPN11, PTPRK, PUF60, PUM1, PUS1, PWP2, PYCR1, PYCR2, PYGL, QSER1, RAB10, RAB11A, RAB25, RAB31, RAB4A, RABL6, RAC1, RACK1, RAD21, RAD23B, RAN, RANBP1, RAP1GAP2, RARG, RAVER1, RBBP8, RBFOX2, RBM12, RBM14, RBM15, RBM17, RBM27, RBM33, RBMX, RCBTB1, RCC1, RCC2, RCHY1, RCN1, RCN2, RDH11, RDX, RECQL4, REEP5, REPIN1, RERE, RETSAT, RFC1, RFC5, RFWD3, RFX7, RHOA, RHOBTB3, RIF1, RIOX2, RLIM, RMI1, RMND5A, RNF138, RNF145, RNF169, RNPEP, RNPS1, RPA1, RPA2, RPIA, RPL10, RPL10A, RPL12, RPL13, RPL13A, RPL14, RPL15, RPL18A, RPL22L1, RPL23, RPL23A, RPL24, RPL26, RPL27, RPL28, RPL29, RPL3, RPL31, RPL35, RPL35A, RPL36, RPL37A, RPL41, RPL5, RPL6, RPL7, RPL7A, RPL8, RPL9, RPLP0, RPLP1, RPS11, RPS14, RPS15, RPS19, RPS19BP1, RPS2, RPS20, RPS24, RPS25, RPS28, RPS3, RPS9, RPSA, RPTOR, RRM1, RRM2, RRN3, RRP15, RRP1B, RRP7A, RSAD1, RSL1D1, RTF1, RUVBL1, RUVBL2, S100A4, SACK1H, SAFB, SAPCD2, SARAF, SART3, SAT1, SBNO1, SCD, SCNN1A, SDC1, SDCBP, SDHB, SDHD, SEL1L3, SELENOI, SEMA3C, SEMA6B, SEPHS2, SERBP1, SESN1, SESTD1, SETD1A, SF1, SF3A1, SF3A2, SF3B2, SF3B3, SF3B4, SFXN1, SGTA, SH2B1, SH2D4A, SIPA1, SIVA1, SKP2, SLBP, SLC16A1, SLC16A14, SLC19A1, SLC1A5, SLC25A1, SLC25A10, SLC25A19, SLC25A3, SLC25A39, SLC25A6, SLC30A1, SLC35F2, SLC38A1, SLC38A2, SLC39A14, SLC39A6, SLC39A9, SLC4A2, SLC71A2, SLC7A11, SLC7A2, SLIRP, SLK, SLU7, SMAD5, SMARCA4, SMARCA5, SMARCC1, SMARCD1, SMARCE1, SMIM15, SMNDC1, SMPD4, SMPDL3B, SMS, SMURF2, SNRNP200, SNRNP40, SNRNP48, SNRPB, SNRPD1, SNRPD2, SNU13, SNX17, SNX5, SNX9, SOCS6, SOD1, SORD, SORL1, SOX4, SP3, SPATA13, SPINT1, SPR, SRI, SRM, SRP68, SRP72, SRPK1, SRRT, SRSF1, SRSF3, SSRP1, SSX2IP, ST13, STAG2, STARD4, STARD7, STEAP3, STK24, STK25, STMN1, STMN3, STOML2, STRAP, STX16, STXBP4, SUB1, SUMF1, SUMO2, SUPT16H, SUV39H1, SYBU, SYMPK, SYNCRIP, SYNGR2, SYTL3, TACO1, TADA3, TAF15, TAOK1, TARS1, TBC1D30, TBC1D4, TBL1X, TBL1XR1, TCERG1, TCF25, TCF3, TCOF1, TCP1, TCTN3, TES, TFAM, TFDP1, TFRC, TGFBR2, THAP4, THRAP3, TIMCC, TIMM17A, TIMM50, TIPARP, TK1, TKFC, TKT, TLCD3A, TLE5, TMBIM6, TMED2, TMED8, TMEM106C, TMEM181, TMEM183A, TMEM64, TMEM70, TMOD3, TMPO, TMSB10, TNFRSF21, TNKS2, TNNT1, TNPO1, TOB1, TOM1L1, TOMM22, TOMM34, TOMM40, TONSL, TOP2A, TOP2B, TP53, TPD52, TPM2, TPM3, TPR, TPT1, TRA2B, TRAF4, TRAP1, TRIAP1, TRIB1, TRIM13, TRIM25, TRIM28, TRIM33, TRIM65, TRIOBP, TRMT1, TRMT112, TRMT5, TSEN34, TSN, TSPAN3, TSPO, TUBB, TUBB4B, TWF1, TWF2, TXN, TXNRD1, TYMS, TYW3, U2AF2, U2SURP, UBAP2L, UBE2I, UBE2M, UBE2O, UBE2S, UBE2V2, UBE2Z, UBL7, UBP1, UBQLN1, UBR5, UBTF, UBXN7, UHMK1, UNC119B, UNC45A, UNG, UPF1, UQCR11, UQCRH, USP13, USP36, USP37, USP46, UTP18, UTP20, UTP4, VAPA, VARS1, VASP, VDAC3, VEGFA, VPS4A, VTI1A, WAC, WAPL, WBP2, WDR12, WDR36, WDR43, WDR45B, WDR6, WDR74, WDR77, WDTC1, WLS, WRAP73, WRNIP1, WSB2, XPNPEP3, XPO1, XPO6, XPOT, XRCC5, XRCC6, XTBD1, YBX3, YDJC, YRDC, YTHDF2, YWHAH, YWHAQ, YY1, ZBED2, ZBED3, ZBTB2, ZFAND1, ZFP91, ZFR, ZMYM3, ZNF146, ZNF207, ZNF24, ZNF367, ZNF507, ZNF598, ZNF618, ZNF639, ZNF787
Column: 13059_2014_469_MOESM8_ESM.xlsx-Down-regulated_Genes-GeneName

Genes (37): ATP8A2, BMP2, CDH11, CDH13, CDH4, CHFR, DKK3, DLEC1, GAS1, HIC1, HTRA3, IGFBP4, IGFBP5, IGFBP7, IGFBPL1, ITGB3, KISS1, LXN, MT1G, MYO18B, PAX5, PDLIM4, PEG3, PHOX2A, PLK5, POU6F2, RASL10B, SFRP5, STAT5A, TCF4, TFPI2, THY1, TUSC3, TXNIP, WNT5A, WT1, XAF1
Column: 13059_2014_469_MOESM9_ESM.xlsx-De-repressed_TSGs-Tumor_Suppressor_Gene

Genes (21): CCN2, COL18A1, DAPK3, DLC1, DUSP6, EPHB2, ETS1, EXT2, IGF2R, NEURL1, NGFR, NKX3-1, PAX6, PLEKHG2, RPS6KA2, SASH1, SFRP1, SYNM, TIMP3, TNFAIP3, UCHL1
Column: 13059_2014_469_MOESM9_ESM.xlsx-Upregulated_TSGs-Tumor_Suppressor_Gene

Genes (59): ZEB2, ZFP28, ZFP3, ZFP57, ZFP82, ZIK1, ZKSCAN7, ZNF10, ZNF140, ZNF141, ZNF20, ZNF223, ZNF229, ZNF256, ZNF260, ZNF285, ZNF287, ZNF300, ZNF331, ZNF334, ZNF347, ZNF396, ZNF404, ZNF420, ZNF43, ZNF432, ZNF461, ZNF470, ZNF471, ZNF486, ZNF528, ZNF529, ZNF549, ZNF560, ZNF568, ZNF569, ZNF570, ZNF582, ZNF583, ZNF606, ZNF667, ZNF677, ZNF682, ZNF705D, ZNF71, ZNF717, ZNF718, ZNF736, ZNF773, ZNF813, ZNF829, ZNF841, ZNF879, ZNF880, ZNF883, ZNF891, ZNF93, ZSCAN18, ZSCAN5B
Column: 13059_2014_469_MOESM9_ESM.xlsx-De-repressed_ZNFs-Zinc_Finger_Gene

Paper: PMC4203885
